Source: Rummagene, which extracts columns of genes from supplementary tables. Genes are given as human symbols even where the study used another organism, and not in the table's order.

Genes (783): ABCA12, ABCA2, ABCD1, ACO1, ACTRT3, ACVR2A, ACVR2B, ACYP2, ADAM10, ADAM22, ADAM9, ADAMTS3, ADAMTS5, ADAMTSL3, ADCY6, ADGRB3, ADK, ADPRH, ADSS2, AFG2A, AGO4, AK3, AKAP1, ALK, ALX4, AMZ2, ANK3, ANKIB1, ANKRD11, ANKRD12, ANKRD13C, ANKRD27, AOPEP, AP3S1, APELA, APLF, APLP2, APPL1, ARFGEF2, ARHGAP12, ARHGAP21, ARHGAP45, ARHGAP6, ARHGEF3, ARID3B, ARK2N, ARL6IP1, ARL8B, ARPC5L, ARPP19, ASAP2, ASIC1, ASRGL1, ATF7IP, ATF7IP2, ATL1, ATP6V0C, ATRNL1, ATRX, ATXN1, ATXN3, ATXN7, AUTS2, B3GLCT, B4GALNT1, B4GALT6, BACH2, BARX2, BCAM, BCAR3, BCL9, BCOR, BEX2, BICRAL, BMPR2, BNC2, BOLL, BRMS1L, BRPF3, BRWD1, BRWD3, BTRC, C1orf21, C3orf70, C4orf51, C9orf40, CACNA2D2, CACNB4, CADM2, CAMTA1, CAST, CAVIN4, CBFA2T3, CCAR1, CCDC186, CCDC47, CCDC88C, CCER1, CCL28, CCNL1, CD164, CD24, CD2AP, CD320, CD40LG, CD47, CDC14A, CDC42BPB, CDCA4, CDCA7L, CDH20, CDK13, CDK17, CDK6, CDK7, CDKL5, CDNF, CELSR1, CELSR2, CENPH, CEP170B, CEP44, CEP85L, CERS2, CFHR5, CFLAR, CHD3, CHIC1, CHST1, CHST10, CHST11, CLASP2, CLCN3, CLIC5, CLIP1, CNNM3, CNOT2, CNOT6L, CNTN1, CNTNAP2, COL12A1, COL25A1, CPD, CPEB1, CPNE3, CPNE8, CRBN, CREB5, CREBZF, CREM, CRIPTO, CRYGS, CS, CSDC2, CSDE1, CSPG4, CSRNP3, CSTF3, CTDSP1, CTDSPL, CTTN, CTTNBP2, CUL3, CXCR4, CXXC4, CYB5R4, CYP7B1, CYRIA, CYRIB, CYTH1, DCAF6, DCC, DCUN1D1, DCUN1D3, DDAH1, DDOST, DDR1, DDTL, DDX3X, DEPDC1B, DEPTOR, DERL2, DEUP1, DGKH, DHX16, DICER1, DISC1, DMD, DNAH2, DNAJB4, DNAJC27, DNMT3A, DOCK1, DOCK5, DR1, DSG2, DTX4, DUSP6, DYNC1LI2, E2F5, EBF2, EBF3, ECE1, EDEM1, EDN1, EGFL8, EGLN3, EIF4E, EIF5A2, ELAVL1, EMC1, ENOPH1, ENPP2, EOMES, EPAS1, EPC1, EPG5, EPHA3, EPHA7, ERBB4, ERBIN, ERCC2, ERG, ESYT2, ETNK1, ETS1, EVC, EVI5, FAM149B1, FAM171A1, FAM222B, FANCF, FARP1, FBXW7, FEM1B, FER, FERMT2, FGG, FHAD1, FNBP1, FNDC3B, FOXF2, FOXJ3, FOXO1, FOXO3, FOXQ1, FRMD5, FRS2, FSAF1, FTHL17, FUNDC2, FZD4, FZD6, G3BP2, GABRA3, GABRB1, GABRG1, GADD45A, GALNT1, GALNT10, GALNT2, GALNT7, GBP5, GBX2, GCNT2, GCOM1, GIPC3, GIT2, GLCE, GLE1, GNA12, GNB2, GNG5, GNPDA2, GNS, GPAM, GPC4, GPR155, GPR158, GPR161, GPR22, GPR3, GPR63, GPR85, GPRC5A, GRB2, GRIA3, GTF2IRD2, GTF2IRD2B, GTF3C4, GYS1, HAPLN1, HAS2, HBEGF, HCN4, HECTD2, HERC4, HHIP, HMCN1, HNRNPH2, HNRNPH3, HNRNPU, HOOK3, HOXC10, HYPK, IFNGR2, IFT81, IGSF5, IKBIP, IKZF2, IL1RAPL2, IL31RA, IL6ST, INO80D, IPMK, IQCJ-SCHIP1, ITGA3, ITGAV, ITGB8, ITPK1, ITPR1, JMJD1C, KATNBL1, KBTBD8, KCNC1, KCNIP4, KDM6A, KIAA0319L, KIAA1210, KIF2A, KL, KLF9, KLHL12, KLHL15, KLHL3, KLHL34, KLHL7, KMT2D, KPNA4, KPNB1, L1CAM, LAMC1, LATS1, LENG8, LGI1, LHFPL5, LHX9, LIN28B, LIN7C, LMTK3, LPIN2, LRCH2, LRIG1, LRP12, LRP2, LRP3, LRRC1, LRRTM3, M6PR, MAB21L1, MAFB, MAGI3, MANSC1, MAP1A, MAP2K6, MAP3K11, MAP3K3, MAP3K4, MAP3K5, MAPRE2, MARCHF8, MBNL2, MCC, MCMBP, MECP2, MED1, MFAP3L, MICAL3, MIER3, MIGA1, MINDY2, MLIP, MMAB, MMP2, MOB1B, MORF4L1, MORF4L2, MPHOSPH9, MPZL2, MRPL32, MS4A7, MSI1, MSL2, MSN, MTF1, MTHFD2L, MTOR, MTSS1, MTX3, MYB, MYCL, MYEF2, MYO1B, MYO9A, MYOCD, MYRF, MYRIP, NAA16, NAA25, NAA40, NACC1, NANOS1, NAV3, NCALD, NEK7, NEMF, NEXMIF, NF1, NFAT5, NFIL3, NID2, NIPBL, NLGN2, NLRP1, NNT, NOVA1, NOVA2, NPAS2, NRK, NRN1, NSD2, NSG1, NTN4, NUAK1, NUDT12, NUDT13, NUMBL, ONECUT2, OPRM1, OSBPL8, OSM, OTUD6B, OTULINL, OVOL1, OXSR1, P3R3URF-PIK3R3, P4HA1, PAFAH1B1, PAG1, PAIP1, PAK2, PAK4, PALLD, PARP16, PAWR, PAXBP1, PCBP1, PCBP4, PCDH11X, PCDH7, PCGF5, PCLO, PDE7B, PDE8B, PDPN, PDS5B, PF4V1, PFKP, PGM2L1, PGR, PHC3, PHF20L1, PHF3, PHIP, PHLPP2, PHYHIPL, PI4KB, PIAS1, PIGN, PIK3C2A, PIK3CA, PIK3R1, PIK3R3, PIP4K2A, PLCB4, PLCH1, PLOD2, PLPPR1, PLPPR4, PLXNA2, PON2, POU2F1, POU3F2, POU4F1, PPARGC1A, PPIL1, PPIP5K2, PPM1B, PPM1D, PPM1F, PPM1L, PPP1R3A, PPP2R5E, PPP3R1, PPP4R3A, PRDM16, PRIMA1, PRKAR1A, PRKCB, PRKCE, PRLR, PRRG3, PRRT3, PRTG, PTBP2, PTCH1, PTEN, PTGER3, PTGS1, PTPMT1, PTPN12, PTPN3, PURA, PURB, PYGO2, QKI, RAB22A, RAB27A, RAB3C, RAB8B, RABL6, RAD23A, RAD23B, RAD51AP1, RALGAPB, RALGPS1, RANBP3L, RAP2A, RAPGEF4, RAPGEF5, RAPH1, RARG, RASEF, RASSF2, RASSF3, RASSF8, RAVER1, RB1, RBM47, RELL1, REV1, RFX3, RGCC, RGPD1, RGS17, RGS2, RICTOR, RIPK1, RNF114, RNF139, RNF38, ROBO2, RP2, RPP30, RPS6KA6, RPS6KB1, RSBN1, RTL5, RUFY2, RUNX1, RWDD4, RYK, SCD, SCML4, SDC2, SEC22C, SEMA3A, SERINC5, SERPINE2, SERTAD2, SESN3, SETDB2, SH3BGRL2, SH3BP5, SH3KBP1, SH3PXD2A, SH3TC2, SHOC2, SIN3B, SINHCAF, SIRT1, SKIL, SLAIN2, SLC12A5, SLC12A6, SLC16A9, SLC1A1, SLC1A3, SLC20A2, SLC22A5, SLC24A3, SLC25A23, SLC25A24, SLC27A2, SLC2A5, SLC30A4, SLC33A1, SLC39A1, SLC39A10, SLC39A9, SLC4A4, SLC52A2, SLCO5A1, SMAD4, SMAP1, SMNDC1, SNRPD1, SNX16, SNX30, SOCS6, SOS2, SOWAHC, SOX6, SOX9, SP3, SPAST, SPCS2, SPEN, SPIN1, SPINK7, SPIRE1, SPRED1, SPRY3, SPTSSA, SRP54, STAG1, STAT3, STK17B, STMND1, STX5, STXBP5, SULF1, SULT1C4, SUMO2, SV2B, SYNDIG1L, SZRD1, TAC1, TAF12, TAF4B, TAF5, TAF9B, TAOK1, TARBP1, TBC1D10B, TBC1D8B, TBL1XR1, TBR1, TCF20, TDG, TENM1, TESPA1, TET1, TET2, TET3, TFRC, TGFBR3, THUMPD1, TIGD6, TM9SF2, TM9SF3, TMEM121B, TMEM170B, TMEM196, TMEM198, TMEM245, TMEM33, TMOD2, TNFRSF19, TNPO1, TNRC18, TNRC6B, TNS3, TOP1, TOP2B, TOX2, TOX3, TP53BP1, TP53INP1, TPBG, TPPP, TPR, TRAPPC8, TRIB3, TRIM9, TRPM7, TSLIG2, TSPAN2, TSPAN6, TSTD2, TTC39B, TTYH3, TUBG1, TUBGCP3, TUT4, TVP23C, TWSG1, TXNL1, TXNRD1, UBE2G1, UBL3, UBR2, UBTD2, UBXN7, UGGT1, UNC13C, USP38, USP44, USP48, VAMP3, VAT1, VAT1L, VPS26A, VPS37A, WAPL, WDFY3, WDR36, WDR47, WDR48, WDTC1, WFDC8, WHR1, WIPI2, XKR4, XRN2, YIPF4, YWHAG, YY1, ZBTB14, ZBTB20, ZBTB41, ZC3H12C, ZCCHC3, ZDHHC21, ZEB1, ZFAND4, ZFAND5, ZFC3H1, ZFHX3, ZFHX4, ZFP36L1, ZFP90, ZFP91, ZFPM2, ZFX, ZFYVE27, ZFYVE28, ZHX1, ZMYND19, ZNF148, ZNF189, ZNF229, ZNF264, ZNF280C, ZNF426, ZNF439, ZNF440, ZNF516, ZNF543, ZNF544, ZNF563, ZNF600, ZNF681, ZNF695, ZNF704, ZNF763, ZNF773, ZNF827, ZNF850, ZNF91, ZPLD1, ZSCAN2, ZYG11B
Column: mmc3.xlsx-Data_S2-Unnamed_2
Caption: we examined in silico targets of these DEmiRNA and revealed 783 potential target genes (**Data S2**)  Data S2. Predicted target genes of miRNA in serum of sons of women with PCOS, related to Figure 1J

Paper: PMC10213875
